Paper: PMC3502886
Source: Rummagene, which extracts columns of genes from supplementary tables. Genes are given as human symbols even where the study used another organism, and not in the table's order.

Column: fphys-03-00418.nxml--Parameter
Caption: K1K2K3K4K5K6K7Keq_TKL2
Genes (5): KRT3, KRT1, KRT4, KRT5, KRT7
